Paper: PMC9762007
Gene lists read by software from the paper's tables and supplementary files (Rummagene). Names were converted to human gene symbols, whatever the organism studied; row order is not kept.

Column: 13019_2022_Article_2077.nxml--Component
Caption: = A/G; H = A/U/C, 3ʹ untranslated regions (UTRs), or around the stop codon [**1**]  Association between individual components of the m6A modification system and vascular diseasesMETTL3METTL14IncreasedFTOReducedYTHDF1–
Genes (7): ALKBH5, METTL16, WTAP, YTHDC1, YTHDC2, YTHDF2, YTHDF3
